Paper: PMC8478640
Gene lists read by software from the paper's tables and supplementary files (Rummagene). Names were converted to human gene symbols, whatever the organism studied; row order is not kept.

Column: 41375_2021_1373_MOESM1_ESM.docx-0-Gene_symbol
Caption: for paired germline controls, had been performed as previously described [13] and summarised in **Supplementary Methods**  Supplementary Material
Genes (41): CAND1 COPS2 COPS3 COPS4 COPS5 COPS6 COPS7A COPS7B COPS8 CRBN CSNK1A1 CUL4A DDB1 DEPDC5 DTWD1 EIF4A3 GLMN GPS1 GSPT1 GZF1 IKZF1 IKZF3 KPNB1 NEDD8 PHF5A SACK1F SALL4 SETX SLU7 UBE2A UBE2D1 UBE2D3 UBE2G1 UBE2G2 UBE2J2 UBE2M ZFP91 ZNF653 ZNF692 ZNF827 ZNF98

Column: 41375_2021_Article_1373.nxml--Putative_function_complex
Caption: **1**  Mutations identified in CRBN/IMiD genes in patient samplesCore E3-ligase complexDDB1E2 ubiquitin conjugating enzymesUBE2J2SplicingSLU7IMiD neo-substratesFAM83FGZF1SALL495ZFP91ZNF98
Genes (8): DDB1 GZF1 SACK1F SALL4 SLU7 UBE2J2 ZFP91 ZNF98
